Paper: PMC7482581
Source: Rummagene, which extracts columns of genes from supplementary tables. Genes are given as human symbols even where the study used another organism, and not in the table's order.

Column: fphar-11-01253.nxml--Target_Name
Caption: the chemical Similarity Ensemble Approach (SEA) indicated six potential protein targets for hydroxychloroquine ( **Table 1**)  Similarity Ensemble Approach Data for HydroxychloroquineADRA1DCHRM2HPR1HNMTgyrBCCR4CACNA2D1NTSR1AMP1APH1AAPH1BNCSTNPSEN2PSENENPSEN1PRNPCDK11ACDK13Abcc8CDK11BANPEP
Genes (17): PSEN2 CDK11A APH1B ADRA1D CCR4 HNMT PRNP NTSR1 PSENEN NCSTN CDK13 ANPEP CACNA2D1 CDK11B PSEN1 CHRM2 APH1A
